Source: Rummagene, which extracts columns of genes from supplementary tables. Genes are given as human symbols even where the study used another organism, and not in the table's order.

Genes (7): HSPA1A, HSPA8, MTOR, BCL2, CSN2, STAT5B, CSN3
Column: animals-10-02124.nxml--Gene
Caption: of genes involved in milk protein metabolism in milk somatic cells is reported in **Table 5**  Fold change ratio for relative mRNA expression of genes involved in milk protein metabolism (n = 8) in dairy cows 1CONCSN2CSN3HSPA8HSPA1ABCL2MTORSTAT5B

Paper: PMC7696625
